Gene lists read by software from the paper's tables and supplementary files (Rummagene). Names were converted to human gene symbols, whatever the organism studied; row order is not kept.

Genes (73): NMRAL1, IL1B, LCK, VPREB3, SLAMF6, ARMC12, ACTC1, CA3, SCTR, SLC16A5, CYP26A1, PLIN1, CD3G, CFHR3, MPEG1, SPP1, GPX3, CLNK, SERTAD4, PCDH8, CSF3R, TNNT2, POSTN, IRF8, ITM2A, ISG15, CCDC80, CTSW, SYNPO2, XCL1, CCDC28B, COL1A2, CYP4F2, SULT2A1, ARHGAP22, CTNNAL1, CILP, SLC40A1, ENAH, SPINT1, CCL8, BTNL9, WDFY4, CATSPER2, ITM2C, RYR3, SLC7A2, MYL4, CD7, IL21R, PRUNE2, CPVL, BTNL8, HSPB6, WFDC2, CD74, IL2RB, CXCL10, DNASE1L3, HLA-A, MYOC, CASP12, CD3E, ANKH, IFI6, HLA-DRA, MFAP5, MAP1A, RGS4, LAT, XIRP2, MGAM, TGM1
Column: ECE3-11-12003-s005.xlsx-DEGs-Unnamed_1
Caption: |log2 (fold change)| > 1 and p adj < 0.05 were used (see Table **S3**)  Table S3  Click here for additional data file

Genes (759): AGTPBP1, KLF8, BOP1, YPEL3, TBPL1, NRG2, EPHA5, CKMT1B, GGCX, MARK3, CHKB, SH3GL2, KIAA0232, SLC35A1, FSTL4, BNIP3L, LIMS1, PIP5K1A, TUBA1A, BSCL2, LRRFIP2, PGAP1, POLR2H, ASIC1, RPS6KB2, MAG, RBM23, THAP3, PGPEP1, HNRNPM, TNPO3, PCLO, MPV17, SLC6A8, SLC4A10, ATP5F1B, LEF1, GDPD1, PLK2, MAPT, MATR3, SLC38A7, SYNJ1, BCS1L, POLRMT, NUP93, RUFY2, SUCLG1, ANTKMT, BAALC, USP4, AGAP1, MAPKBP1, EIF2B2, ZNG1B, BLOC1S6, CLDND1, ZMIZ2, GLYR1, UNC13A, NAXD, ETNK2, HSF4, ATG2A, EIF4A1, SYP, GPCPD1, MSL3, TMEM214, MBD2, SGF29, HBA1, PLAC9, ABLIM1, JMJD8, AP1AR, NTAN1, RAC3, CRY1, MTF2, GNPAT, IDE, POLG, PRPF40B, UEVLD, ARPP21, DENND6B, MXD4, ADD3, CD99L2, MFHAS1, LAMP2, GPC6, EPRS1, RTN1, MAPK9, YDJC, CAMK2D, CCDC61, MMP28, PFKFB2, SIRPA, EIF3J, ULK3, FBXW4, PIK3R1, MRPL3, USP11, MATN2, PSME2, STOML2, NPRL2, LY6H, ROGDI, RNASET2, ATP6V0D1, RFC5, NAA38, CPAMD8, CELF2, RPH3AL, NDFIP1, WRAP73, SH3PXD2A, DCLRE1C, LGALS8, NAV3, ZNF79, ICA1, R3HDM1, CKAP5, TMEM101, AHCYL1, RPUSD3, WDR73, GBA2, TXNDC11, GDPD5, TRIM9, PRICKLE4, CALU, TTC7B, GABRD, CEBPZ, UBR1, ERAL1, ABCF1, HUS1, SPG7, BICD1, APLP1, VAV2, ALG1, PCYOX1, NARF, SQSTM1, CADM3, NMNAT3, CAMKV, NPDC1, TRIM46, ABCA2, DYNC1I1, VAT1, KARS1, KCNK3, CRAMP1, YRDC, RASGRF1, SELENOO, P3H3, MRPS18C, ANKRD39, ARMC2, RNF40, ELMOD1, VEGFA, SMIM13, PSAP, EPN1, TBCEL, ST8SIA1, SGSM3, TMEM94, SLC8A2, PPAN, SP3, TM2D3, GTF2I, SMAP2, NCAPH2, CDC123, LTBP3, SRP14, MCF2, TUBGCP5, DGAT1, NIF3L1, FDX1, APPL2, CLCN7, NCS1, SCFD1, PPP2R5A, CADPS, HDAC7, ITCH, TMEM59L, MARS1, EPB41L1, RTN4IP1, KIFC2, ADGRL2, SLC27A3, PLK5, PPP4R2, LAPTM4A, DPH6, TLE5, UPP1, ELP5, SORBS2, RNF144B, WBP1, VAMP4, ASH2L, GRAMD1B, EBF3, CHD3, GGA1, PRKAR1B, ERGIC3, CRIM1, ATP13A2, PYCR3, LONRF3, RELCH, TRPC1, RBFA, FNBP1, PHF20, SETD6, SPICE1, ATXN7L2, HDAC3, ADCY6, WHRN, SNAP25, SEPTIN1, L3MBTL4, CTDNEP1, SKIC2, ATP2B2, USP3, PROM1, CCDC97, MARCHF8, ENO2, PHC3, HNRNPL, REEP1, ABCG4, B9D1, FBXO22, GNB5, JPT2, DDX41, UBE3B, PER1, ZMYND8, TRIP12, ATG13, PIGH, MPP3, MYO18A, HACE1, WDR59, CAD, RPS18, KLF4, TMCC2, RTCA, TRUB2, B4GALNT1, SHANK2, TMEM230, SYNCRIP, TMCO1, HDDC2, THOC7, REPS1, LUC7L3, RIMS1, RPL22L1, MEF2C, TLK2, SLC50A1, NPAS1, GANAB, CZIB, ATOSA, PSMD4, GTF2B, FRMPD1, KALRN, SEC11C, PPFIA2, MLX, PFKL, POMT2, NISCH, CCZ1B, TMEM164, ZNF740, TESK1, SLC8A1, CCNDBP1, QPCTL, RIT1, CEP250, MAP1A, PRMT8, CEP104, SPOUT1, ADAM22, MADCAM1, HNRNPA2B1, LINS1, RBFOX3, MAPK14, DMXL2, NEDD8, PIP5K1C, CHD2, MRPS5, CLSTN1, CTIF, COPS9, PHF11, FAM234B, SBF1, KDM5C, MICAL3, CPNE9, TIAL1, RMND5B, APPL1, COMMD3, BCKDK, LRP3, NDUFA10, NECAP2, ARHGEF11, EPB41L3, PAXX, SLC35H1, KDM2A, MROH1, ARHGAP21, DCXR, IRAG2, HDAC5, CAMK2B, TPRA1, AIFM3, CYTH3, VCPKMT, CLASP1, TPM3, NCDN, PCBD1, BAIAP2, AP2M1, FN1, INPP4A, GSTT1, SIRT1, CETN2, UBN1, EAF1, NMRAL1, STARD10, RASGEF1C, SFXN1, ERICH3, UROD, ALDH3A2, ATP6V1F, APEH, GARNL3, ECI1, ZNF512B, ADAM9, KAT5, KLHDC1, RLIG1, EIF4H, ARL3, SLC52A1, FANCL, GFUS, RANBP17, TMEM62, DYNLT3, SV2A, TNK2, CA3, RPL13A, INF2, DOCK3, SNX6, PTPN9, EVC, ARSA, KIAA1549L, ISOC1, BSN, ISCA1, DTNB, LRRC7, DACT3, UBE2J2, LRPPRC, FXR2, TNRC6C, GNB2, WNK1, CHD8, PINX1, CA10, PODXL2, ARMC6, SLC29A3, BMAL1, SIDT2, NOP56, LGR6, KMT2E, NFRKB, TYRO3, AGAP2, CHID1, GALNT13, EMG1, MBP, TMEM198, SRSF4, ZFAND2B, RASGEF1A, CASTOR2, TMED4, RUNDC3A, UFD1, TIMM17A, MAP3K7, ARPP19, ANAPC2, ZNF251, BABAM2, PPM1M, RBBP4, NELFCD, ZNF653, PCBP3, DDHD2, SHARPIN, RAMP1, IFT88, NR2C1, GABBR1, ZNF23, BRD8, GSE1, LGI1, LUC7L, RAB40C, PCM1, FASTK, STAP2, CXXC1, PATZ1, MLLT6, ZNF667, GPAA1, UCHL1, MAT2B, CAMK2G, RUVBL1, EZH1, KRI1, MORN3, UBE2R2, ASMTL, MAF1, PANX1, BCCIP, TMX4, RHOT2, SCMH1, TMEM63C, NBEAL2, FAM171B, ATP6V0A1, CLIP3, PSMA7, PRMT2, DECR2, DPCD, NEURL4, YTHDC2, MCTP1, RAF1, UPF3A, RGS20, AP1S2, MRPS23, SPECC1L, TOP2B, ZDHHC20, RNF112, ING4, PDXK, TATDN1, SLTM, TEAD1, SEMA6D, PRMT5, ENTREP3, SYNPR, CHTOP, CLK1, PIP4P1, PALM, R3HDM4, UBALD1, CATSPER2, TESC, TMEM259, STARD7, APBB3, IMPDH2, FDX2, UNC5A, TOP3B, DHPS, ALDOC, GAK, GSK3B, KIF1A, APBB1, SGTB, PPIP5K1, SOBP, CLNS1A, SPRING1, MVB12A, ARAP1, SPTBN1, ALKBH1, CLK4, KCNIP2, CCM2, TTLL5, ALG9, NPTX1, NAXE, SNCAIP, NFAT5, SHROOM1, NPL, SRRM3, IFFO1, RNF123, RNF115, ALKBH4, EPB41L2, ST6GALNAC6, COMMD3-BMI1, RAB40B, ANK1, NRIP3, NME3, FAM193B, TCF25, PTDSS1, DPY19L3, COMMD6, MRPL54, SMC6, NSG2, NPTN, CTSF, RPL12, KCNC2, NTM, KCNH2, MAK16, TBC1D12, PFKP, ANKRD13B, ANKRD13D, GTPBP3, ATP13A1, ACP1, DNAJC15, USP54, ALG8, MLIP, CCPG1, RIMKLA, VPS11, METTL22, TMEM108, INO80C, SVOP, MAP3K11, DUSP11, TRIM2, ELMO2, CTU2, KLHL22, PES1, SRRM1, THUMPD2, PEX14, PKM, ELAVL3, NF1, CHCHD5, CDH9, PER3, PNPLA8, TACC2, KIF1B, CLIP1, DNPEP, XYLT2, RASAL2, EIF4G3, ZFAND3, DZIP1, CDK5RAP1, VIP, APBA2, RNF5, SHTN1, HSPA14, RPS6KC1, CYP27A1, ANGEL2, PRRC2C, MAP3K12, PPM1K, LYPLA1, MTCL1, OXNAD1, KRTCAP2, NSMF, NADK, MRAS, SLC30A4, DYNC1LI2, GMPPB, SCAMP3, MAPK11, LHPP, DBN1, RNF157, C18orf21, CPSF6, EXOSC4, HMGN2, AGAP3, PAPSS1, TLCD4, CLN3, PRUNE2, CRCP, CHGA, CEP70, CRELD1, TSPAN5, TK2, SMC5, LARP1, POC1A, COL25A1, STX18, ALG13, NDRG2, LGI3, TUB, GET4, RPP21, ACYP1, NT5C2, EXOSC8, DPY19L4, SCARF2, SLC25A11, ACTL6B, PNO1, RCOR3, LRRC58, MRPL18, MTX2, STS, ECH1, RGL2, NUDT14, CIPC, ADISSP, PPP1R9B, STXBP5, FUT9, IL17RB, CTPS1, MIER1, PITPNM2, PPP3CA, ADGRL1, AK1, CIBAR1, NAA20, RTEL1, FNIP2, PACS2, CACNB4, MAST1, DDX49, GPHN, MAPKAPK5, OSBPL1A, NPC1, HNRNPLL, TRIM33, LIMCH1, FERRY3, USP44, ACADVL, CCP110, MDC1, NUMA1, VWA5B2, PARL, PHYKPL, ZNF513, PPP1R12C, TTC3, GLOD4, RNF175, CDC42BPB, MADD, TMEM132B, ZCCHC24, TYROBP, HEY1, BTBD10, ATXN2L
Column: ECE3-11-12003-s009.xlsx-1_brain-Gene_Symbol; ECE3-11-12003-s009.xlsx-ASGs_in_each_tissue-ASGs_2
Caption: genes (ASGs) with an average of 5.1% of expressed genes in each tissue (Table **[Link]**)  Table S6  Click here for additional data file

Genes (249): PTS, KMO, DECR1, IER3IP1, RASSF4, KHDC4, SMAP1, WIZ, PNKP, RFT1, TDO2, VSIG4, DNAJC7, TM6SF1, BCOR, FN1, CTSF, R3HDM2, COQ8B, SPP2, KIZ, RRAGB, SLC25A48, TAF10, ALDH2, FBXO17, GSTM3, LETMD1, ITIH3, AZGP1, EDEM1, FBXO25, RNF217, DCPS, ZNF385B, SH3GLB1, SLC35D2, ALB, TEX264, HMGCL, PLPP1, ABCA9, NDUFV3, MOSPD2, ALDOB, ADISSP, HSPH1, SERINC2, APMAP, HELZ2, TRMT6, PABPC4, ALKBH6, C4BPB, MYD88, HAAO, ISOC2, CYB5A, MPZL1, RTP3, YBX1, RPL13A, SLC20A1, ARG1, NPRL2, PIP4P1, TTC36, C12orf57, ERP29, CDK7, LSM1, WDR13, ASGR2, FGB, D2HGDH, RBM12, RNF31, ECHDC2, ATRIP, KARS1, ACOX2, IMP4, GK, PCK2, AUH, PRPF40A, CDK10, PRKAA1, NAA20, ALG13, C5, CLK4, GNMT, EVA1A, SHFL, ACAA1, UQCR11, TMED3, EEF1B2, NOP2, YAE1, MSRB2, MAP6D1, C4A, PLIN3, CEP250, ASL, CD79B, SMDT1, SEC11C, DLL1, FES, UQCRH, GCLC, TMA16, COL18A1, PPA2, SPPL2B, MTSS1, TYMP, PCNX3, PSMC3, SMIM7, ACAD11, ASS1, SERF1A, PFKFB1, PCNP, TMEM254, ILKAP, ALDH5A1, RMND1, ALDH9A1, MKKS, CLNS1A, AFDN, PXMP2, RPN2, CARS2, CA5A, FXYD1, CFI, SF3B2, FGL1, GSTZ1, SIRT2, MAN2C1, RELCH, TMEM242, CDV3, CYP2E1, APOM, MPP2, PFKL, CFAP410, SLC6A11, GSTK1, SLC29A1, ZNF583, SMC5, LONP2, TF, MRPS18C, SENP6, BAAT, NCAPH2, UBE2F, GCFC2, ADCK5, SERPINC1, CISD3, C8orf33, SLC13A5, FCER1G, GPT, ZZEF1, RLIG1, IMPDH2, SLCO1A2, TYW1, IL33, YIPF1, SZRD1, ABCA8, HBA1, RMDN1, MCAM, SRPK2, LAT2, AGTPBP1, MED24, CAMSAP1, GRB7, TMEM25, TPM1, ANP32A, OTUD3, PCIF1, KBTBD12, CASP6, RHBG, TBCEL, RPS9, HPX, UFD1, GBF1, AFMID, TDP2, VPS33A, FOXK2, UPF3B, RUSF1, PYROXD1, XAF1, CPS1, RIPK2, RPS14, PYCR3, CRIP3, CREB3L3, IMMT, UBE2H, A2M, ANAPC13, SLC17A2, VEZT, APOC1, SLC7A2, RBM39, GARIN5A, ZMAT5, RPL11, LRP1, COMMD3, RAPGEF1, NUDT7, PHYHD1, PPP1R10, ABHD2, NDUFA6, MOCS1, AIMP1, ABAT, RPL18A, PCBD1, CPB2, LDHD, QPRT, RAB40B
Column: ECE3-11-12003-s009.xlsx-2_liver-Gene_Symbol; ECE3-11-12003-s009.xlsx-ASGs_in_each_tissue-ASGs_3
Caption: genes (ASGs) with an average of 5.1% of expressed genes in each tissue (Table **[Link]**)  Table S6  Click here for additional data file

Genes (574): FNDC3A, HDLBP, CSNK2B, CD34, MTSS1, WNK1, NUCB2, NFIC, NEB, FABP4, PCM1, PIR, VASP, RPS6KA3, DES, AKR1A1, CRAT, PHKB, TIE1, SNTA1, VDAC3, BIN1, P2RX6, ADGRG1, FBXW4, TXN2, NOL7, RPRD1A, RPS9, SBF1, GIMAP6, NTPCR, TBK1, ILKAP, FABP3, SAFB, TMEM38A, FLVCR1, RYR1, PSMD8, NOTCH4, CLPTM1, CISD3, DNAJC19, APBA3, BRAF, SERF2, ARFRP1, COMMD3, PITRM1, ZNF512, ANO10, FKBP5, MT1E, HMGN2, RNF10, ARHGAP12, RAB22A, USP25, ABCA6, NDUFB6, LRRC39, PNO1, MKNK2, HNRNPD, NIPSNAP2, MTPAP, GAPVD1, INTS11, KIAA0232, APEH, ARL6IP4, UROS, PFKFB1, WDR90, PCBP2, PFKP, TUBA8, PDSS1, CA9, DMAC1, CDK11B, MRPL18, BCLAF3, FOXRED1, SMC1A, NTAN1, ERMARD, MRPL32, DGKZ, SURF1, OXA1L, ZC3H14, SATB1, MAP1LC3B, NDUFV3, ALDH3A2, MRPS22, PRSS36, DRC8, ARRDC2, SERINC2, FBXO25, UBXN7, UQCR11, TRAPPC2L, TNNT3, RPIA, ATF1, SUGP2, STK38, RPL3, NMT1, ING4, DTX3L, RNF115, PLPP2, KAT8, RPS6KB1, SCRIB, WIPI2, AK1, MYL5, CHKB, FIS1, ELL, TRMT6, MYL1, PNPLA8, ATPAF1, NDUFS7, E2F4, PRXL2C, CGRRF1, ISCU, PPFIBP2, RPL23, PPT2, PLA2G12A, TXNL4A, ST6GALNAC2, C2CD5, EPS15L1, ZNF79, USP54, CKMT2, ENOPH1, TMCC1, HNRNPDL, RHOBTB1, ART3, PHKG2, GPT, UBTF, CENPX, CCDC69, JPT1, PAM16, PTPRA, REEP1, ACOT9, ATOSA, WDR83OS, ERBIN, NAA38, BCCIP, SECISBP2, METTL1, CRLS1, YPEL3, CTSA, PMM1, KPNA1, NME6, RPS15, ASL, ANKRD39, COX11, TBCEL, FSAF1, STRADB, COMMD2, POLRMT, FAM204A, OSGIN1, USP2, ERI3, RMDN1, CFAP119, CD300LG, FHOD1, TMEM50A, RAD21, ZFAND6, ASB9, MYBPC1, MBNL1, MAPRE3, RNF4, PLCD3, MRPS12, CXorf38, CHD2, ETFA, UQCRC1, MYH1, TCF12, KIZ, SEM1, ARPC2, TM6SF1, ARHGEF12, DEPDC5, TOMM40, AP2A1, ROCK2, RAD23A, CCT3, MOB1A, EIPR1, ITGA7, MLLT10, MAGI1, TCF7L2, PSMB1, PPARA, KBTBD12, YTHDC2, MCFD2, APTX, IVNS1ABP, SYNRG, UNC119B, ATP6V0E1, SYTL4, IMP4, NFYB, ISCA2, EIF4EBP2, PGPEP1L, ATG13, CTSF, KANSL2, RPL28, GBF1, EIF4A1, ACTL6A, SLC25A11, PPP4R3B, UQCC1, DDX17, PPP6R1, CDK20, NUBP2, ING3, ELK4, CCM2L, PACS2, TMEM14C, UCHL3, TMEM131L, CLK4, UBA3, FTSJ1, PER2, ZFAND2B, VPS35L, HELQ, MED8, CALCOCO1, EMC9, SAMD11, TSG101, SRPRA, PXMP2, DGKQ, TNFRSF12A, SLTM, ATXN7L2, FCF1, RINT1, CSNK1E, APBB2, TPM3, TTC1, GOLGA3, SCAF8, ICAM3, PNPLA2, CSRP3, MTERF3, HAX1, ANK1, SMPDL3A, GLYR1, EMC4, CEP295, PTCH2, HMGN3, EIF4G2, COASY, TARS2, UEVLD, PCMTD1, CPT1B, LUC7L3, SNRPA1, BPHL, ELOC, PHF20L1, EIF4A2, SMAP1, DYNLT3, FADS3, TFPT, RBM39, SH3BGR, CDH26, NPR2, TOP3B, HDDC2, HBP1, NUDT1, TJAP1, LYRM7, PECAM1, RILPL1, TRPT1, AKTIP, LUC7L, PDE8A, TMEM63A, LSP1, SLC25A3, ECI2, REEP3, GCLC, IPO4, MMP11, ADHFE1, KARS1, MYO9B, HSPG2, LIG3, LMTK2, SRA1, XPC, SLC30A9, MAP2K5, ELP2, PDE4DIP, DDX52, HEY1, ISOC2, TECR, BCL2L13, NCAPH2, TMF1, ENAH, IDH3B, GLYATL3, GTPBP3, PKN3, CAMK2G, SCMH1, TRIO, TMEM50B, PSMD11, MED10, TALDO1, NAA20, CCT8, TNK2, SSBP3, MYBPC2, RAPGEF2, TTN, KIFAP3, RBM10, PDE10A, NDUFS6, POLR2I, KCTD20, GMPS, EGFL7, ULK3, MICOS13, AFG3L2, LOC102724023, ATP1A2, TPD52L1, SLC7A2, DIAPH1, MYOZ1, ABLIM1, UBN1, ALKBH5, SMIM7, CDK5RAP1, SUMO1, SLC35F5, SORBS3, TIGAR, NDFIP1, PTP4A2, RPL12, ZNF318, HDAC5, CA11, MYL11, HAGH, DYNC2I2, FUT8, DOCK10, RABL6, AHI1, RNF181, WBP1, ARSA, AASS, SEMA4D, UQCRC2, ERAL1, FAN1, HIBADH, MTMR1, HM13, UQCC2, DEF6, ARHGAP17, NBN, ULK1, TMEM259, SLC37A4, PDHA1, CHD1L, SNRNP70, MOGAT1, NCEH1, HBA1, CLPP, JADE2, SACS, BRPF3, HNRNPL, BRD2, AUP1, CCNL1, ADSS2, HEXA, ZNF248, MSRB3, EDRF1, SMN2, ARHGEF25, IQGAP1, ERC1, RCE1, EPSTI1, CRCP, TSTD2, MLF1, GDE1, HNRNPK, SART3, CCDC93, NELFE, ACAD9, ARHGEF10, COL16A1, MRPS23, MCEE, MRPS11, YWHAQ, MAPT, GRK4, LDB3, NDUFA12, TIMM8B, FHL3, ITPA, STXBP5, DNAJB6, TNPO3, ARMC12, ZCCHC4, GPCPD1, TMEM62, MIB2, NIT2, ZNF384, ADH1C, MRPL3, CAMK2A, NEXN, HSD17B7, ZNF106, UBFD1, RBM34, EXOSC7, STRN, OGDH, PIGO, PPWD1, DNAJC15, FHL1, RPS6KB2, PDCD1LG2, FAM20B, PSAP, MICAL2, GK, COPS4, ST7L, CCNK, UBE2D3, DHRS7C, CEP63, GLRX2, DENND6B, TMEM150A, ZNF655, BFAR, NRAP, C18orf21, ABCA9, MSRB2, MPDZ, RCN2, AGL, PALS2, INO80, EP400, ST3GAL6, RBFOX2, RRP1B, MAN2C1, CCDC50, UROD, PBDC1, TMEM68, TNFRSF6B, HECA, ADAM15, ZNF692, GRAMD1A, MAF1, ELP6, SNX1, UBE2O, ACADS, RBCK1, L3MBTL2, RPLP2, PWWP2A, ABHD4, TRIM63, UBE2K, CCNE2, VWA7, RTCA, EEF1B2, CMYA5, POMT2, SPEG, CLCN1, BRD9, YAP1, UBXN1, DCAF6, AP1B1, ATP8A1, ST3GAL3, DPY19L3
Column: ECE3-11-12003-s009.xlsx-3_muscle-Gene_Symbol; ECE3-11-12003-s009.xlsx-ASGs_in_each_tissue-ASGs
Caption: genes (ASGs) with an average of 5.1% of expressed genes in each tissue (Table **[Link]**)  Table S6  Click here for additional data file

Genes (520): LAMTOR5, PACS2, MTX2, UBAP2, ANKRD11, ACTR3B, NRBP2, MRPL18, NXPE3, CCDC9, CLK4, ZFAND2B, SUGCT, MAIP1, TLN1, TSPAN15, OGA, SLC25A11, CPT1B, CNRIP1, APOOL, GAK, SORBS2, HAUS7, VEGFB, ZNF532, VCL, EXT2, TINF2, POU2AF3, ABCA9, TBCCD1, MED24, L3MBTL3, COMMD3, SPAG9, MYCBP2, OSBPL9, ZNF684, PC, PNKP, NDUFB10, IDE, STK11, HMG20B, SPCS1, SLC38A7, SMIM7, ARHGAP31, SNX1, AHCTF1, TNS1, U2AF2, APMAP, RPL3L, NOP56, CXXC1, POLR2E, GRB10, MAPK9, ABLIM2, MARK3, TMEM86A, TRAPPC8, CCDC122, SCRIB, ANKRD23, MYO5A, OARD1, CTIF, ERLIN1, REEP5, GCSH, CBS, MRPS12, ZNF346, PLPP1, NELFE, NEXN, SLC30A9, POP4, MRPL23, ZDHHC6, RAD23A, KCNIP2, MFF, FGD5, PHKA2, C18orf21, TIMM44, SHC4, MLF1, TMEM256, BZW2, ABT1, TNRC18, BRD3, ZFAND5, DOCK10, NDRG4, NEBL, COPS9, RMDN1, TMEM184B, TASOR2, LTBR, NSMAF, MEF2C, CCAR1, PECR, AP1M1, SLC75A1, ANK3, POLR2I, TYMP, DCAF6, PARD3, TBCEL, RNF31, VDAC3, PDZD2, FIZ1, PCCA, IMP4, MVB12A, EPRS1, GADD45A, SAP18, MYL7, PPP1R12C, SLC25A4, SYNRG, ANP32A, ARHGAP21, RPS6KB1, OCIAD2, CSGALNACT2, SHARPIN, VLDLR, UROD, IMMP1L, ANKRD16, FXYD1, ZNF205, VAMP4, ABCF3, PRKAG1, GMPPB, TUBGCP2, HMGXB4, SGCA, MMRN1, SREBF2, COQ6, ARPP19, MLIP, NUFIP2, ABLIM1, EMC9, DPAGT1, OXA1L, SNUPN, TMEM150A, ATP5MC1, LIPE, STARD3, CAMSAP1, GPHRA, NPR1, ST6GALNAC2, RPL22, RAD18, SRL, MCRIP2, TAOK2, TM4SF18, PSMA7, UBE2K, KIZ, ATP6V0D1, PDE4DIP, SPOUT1, SLC8A1, STRADB, GPHN, CFL2, TNNI3, PKP4, NPLOC4, ST6GALNAC6, MYH6, AMZ2, MEF2A, PTPA, ABCB8, SGCG, ANKS1A, DNAJB6, TMED3, ZFC3H1, NDUFV3, HECTD1, CZIB, ERAL1, APLF, ABCB1, RIC8A, MAP3K6, SMAP1, MRPS22, CYGB, TM6SF1, DNM3, STARD7, PIP4P1, CNOT10, UCKL1, DPF2, TPM1, RILPL1, UBE2D1, PMM1, RNF10, TRAF7, ZNF106, ARHGEF40, PLA1A, MRPL19, CAPZA1, GHR, HEMK1, UQCRC1, SLC36A4, NAXE, ECHDC3, ABCA8, GPD1, KIDINS220, SLC44A2, DERL2, CHID1, SENP3, ZKSCAN5, ZFP28, ZFYVE27, FAIM, MTHFSD, B9D1, PITPNM2, HSD17B10, NAA38, MTHFR, SLC35F5, SLC25A3, SYNPO2, ZNF32, SDHA, ZFAND6, LACTB2, MLLT6, NDUFA10, HPF1, VCF1, EIF4H, PPARA, TMEM134, CAPRIN1, RAB3IP, GPT, NSMF, FDX1, MFSD11, MPC1, HMBS, GABARAP, PCMTD1, WAC, NAA50, SMTN, TBC1D4, ATXN10, KIAA1217, ARIH2, MRPS23, CTSA, FBXO25, SCARB1, PRKCSH, TRAF5, STT3B, ELMOD3, EGLN3, RNF114, GLRX2, TMCO1, AFG2B, EGLN2, TAF15, TAF1A, IDH3G, RAB22A, TTLL5, AP1B1, INTS8, ITPA, ATL3, MRPL35, KTN1, ALDH3A2, PICALM, ENPP1, CARNMT1, PIP5K1A, RRP1B, YIF1B, SLC7A2, MYL2, INPP5K, WDR37, SLC22A17, EIF4G1, PCBP4, IL17RC, MTX1, NDRG2, GNPAT, BOD1L1, DAB2, HPN, RPRD2, CCM2L, CLK1, ANKRD39, FSD2, CKMT2, PRR13, BCLAF1, ANXA5, PPP4R3A, PITRM1, RNF126, RPP30, DBT, PARL, BCCIP, UBXN1, SMG1, ZNF283, KAT5, CDK16, SLC25A46, HDDC2, CEPT1, MAP4, EVI5L, SEMA6D, PREB, ITGA1, CSAD, ITGB1, HAX1, HSDL2, SLC12A4, HM13, RXRG, RNF207, RAD51C, CDH2, RAP1GDS1, PEX19, FAM120A, FABP3, BBS1, VPS13B, KLHL24, ALDH18A1, TNNT2, CEP95, PARP11, BIN1, CSRP3, SCAF8, CSNK1D, TECR, PATL1, IL33, ANK1, LMO7, RERE, ME3, ECSCR, RBBP8, GCHFR, SH3RF2, MLXIPL, CLASP1, SYTL2, NDUFS7, SETD6, CHKB, SLC43A1, SLC25A36, PTPRA, FDX2, APBB2, MGAT4B, EPS15L1, TNIP1, TMEM17, ATP6V1H, RTN3, NFYA, RFC3, LYRM7, ARAF, FUZ, SMAD4, TNS2, KIAA0232, EPOR, NTAN1, CASK, WBP1L, ASAP3, EYA4, ZC3H7B, NUDT14, SORBS3, OXSR1, HADHB, AMN1, GGCX, LIMCH1, EDEM1, PDK2, ADPGK, NEK1, PRRC2B, POLI, SLC35B1, PXMP2, FERMT2, AK1, TAF12, PDE8A, PSMG4, XRCC3, NAPB, SPTAN1, SYNJ1, MTRR, USP34, ARHGAP17, ALYREF, UQCRH, UBE2Q2, MFN1, CORO6, SEC16A, SUMO2, PRP4K, CPT2, BICC1, TMEM131L, HSD3B7, HNRNPH1, LMOD2, MBIP, LDB3, SPINDOC, REXO2, COX5B, JADE2, NPDC1, P4HA1, RHOBTB1, TRMT112, ERBIN, ETHE1, GSTM1, BCL2L13, EPN1, SBF1, CCDC141, RLIG1, LUC7L2, IMMT, NAA25, PAM, MYBPC3, GOLGB1, PTPN12, DNAJC19, ZFYVE21, RAB34, DOCK9, MTA1, TMEM38A, UBE3B, AHDC1, ECI1, C7, MAU2, HLTF, TRAPPC14, SLC6A6, ABHD18, TSTD1, TKT, SEC11C, PSAP, LRP8, TBC1D9, CERS2, CA9, LLGL2, PSMD1, P2RX6, SLC29A1, ARHGEF10L
Column: ECE3-11-12003-s009.xlsx-4_heart-Gene_Symbol; ECE3-11-12003-s009.xlsx-ASGs_in_each_tissue-ASGs_1
Caption: genes (ASGs) with an average of 5.1% of expressed genes in each tissue (Table **[Link]**)  Table S6  Click here for additional data file

Paper: PMC8427577 (part 1 of 2)
